Paper: PMC10360391
Source: Rummagene, which extracts columns of genes from supplementary tables. Genes are given as human symbols even where the study used another organism, and not in the table's order.

Column: supplementary_data_revised_ddad073.docx-0-Gene
Caption: ubiquitinated proteins specifically detected for lyso-Gb3 and 168 proteins for glucosylsphingosine exposure (Fig. 2A) (**Supplementary Material, Tables S1**)  Click here for additional data file
Genes (132): ACAT1 ACTN3 ALCAM ALYREF ARL3 ARPC3 ATP5ME ATP5PB ATP5PD ATP6V0C CALR CANX CCT8 CDC42 CDK1 CIRBP CLIC6 COX4I1 COX6A1 COX7A2 COX7C DDX39A DES DLD DNAJA1 EIF3B EIF3I ELAVL4 ERH FH FLNA FUS GNAI1 H2AX H2BC1 H2BC12L HADH HMGB1 HNRNPAB HNRNPDL HNRNPR HSD17B12 HSD17B4 HSPA4L HSPE1 ILF3 IMMT ITGB1 KRT7 LDHAL6B LRRC59 LYPLA2 MCM2 MCM4 MT-CO2 MYL6 NACA NEDD8 NEFM NIPSNAP1 NME1 PA2G4 PABPC1 PAFAH1B3 PAICS PRDX3 PRMT1 PRXL2A PSMA2 PSMA4 PSMB1 PSMB2 PSMB4 PSMC3 PSMC4 PSMC5 PSMD3 PTBP2 PTDSS1 RAB11A RAB2A RAB35 RAB5C RAB6B RALY RBM3 RNPS1 RPL23A RPL24 RPL28 RPL37A RPLP1 RPN1 RPN2 RPS10 RPS14 RPS19 RPS26 RTN4 RUVBL1 SAR1A SEC61A1 SEPTIN6 SEPTIN9 SF3B6 SLC25A11 SLC25A13 SLC25A6 SNRPB2 SNU13 SRP9 SRSF2 SRSF3 SRSF9 SSB SSBP1 SSR4 STOML2 SYNCRIP TMED9 TMEM14C TMEM167A TMPO TPM3 TRA2A TUBB8 TUFM UBQLN1 UBQLN4 VDAC3 XRCC5 YKT6

Column: supplementary_data_revised_ddad073.docx-1-_
Caption: ubiquitinated proteins specifically detected for lyso-Gb3 and 168 proteins for glucosylsphingosine exposure (Fig. 2A) (**Supplementary Material, Tables S1**)  Click here for additional data file
Genes (82): ACTC1 ALB ATP5F1B BANF1 CCT2 CCT3 CCT4 CCT6A CCT7 CFL1 CFL2 CKB CRMP1 DPYSL3 EEF1A2 EEF1G ENO1 FABP3 FABP4 FABP5 GAPDH H1-5 H3-3A H3C1 H3C15 H4C1 HNRNPA1 HNRNPA2B1 HNRNPC HNRNPD HNRNPK HNRNPM HSD17B10 HSP90B1 HSPA1B HSPA5 HSPB1 HSPD1 ILF2 KRT1 KRT10 KRT2 KRT9 LDHA LDHB LGALS1 MDH1 MDH2 MIF NONO NPM1 PARK7 PCNA PEBP1 PFN1 PKM PPIA PPIB PRDX1 PTBP1 RAN RPL12 RPL30 RPL7A RPS20 RPS3 RPS7 RPSA SERPINH1 SFPQ TCP1 TPI1 TUBA1B TUBB TUBB2B TUBB3 TUBB4B TUBB6 UBE2D3 UCHL1 VIM YWHAZ
